Gene lists read by software from the paper's tables and supplementary files (Rummagene). Names were converted to human gene symbols, whatever the organism studied; row order is not kept.

Genes (82): ADAR, AKT1, AKT3, ATF4, ATF6B, BAD, BCL2, BTK, CASP9, CCND1, CHN1, CHUK, CREB1, CREB3, CREB3L4, CSNK2A1, CTNNB1, EIF2AK2, EIF4E, EIF4EBP1, EIF4G1, FASLG, FKBP1A, FOXO3, G6PC2, G6PC3, GRB10, GSK3B, GYS1, HRAS, IGF1, IGF1R, ILK, ITGB1, JUN, KRAS, MAP2K1, MAPK1, MAPK14, MAPK3, MAPK8, MCL1, MTOR, MYB, NFKB1, NFKBIA, NRAS, PABPC1, PAK1, PCK1, PCK2, PDK1, PDK2, PIK3CA, PIK3CB, PIK3CG, PIK3R1, PRKCB, PRKCZ, PTEN, PTK2, PTPN11, RAC1, RAF1, RASA1, RBL2, RHEB, RHOA, RPS6KA1, RPS6KB1, SGK1, SGK2, SGK3, SHC1, SOS1, TLR4, TOLLIP, TSC1, TSC2, WASL, YWHAB, YWHAQ
Column: pone.0101384.s011.doc-0-Table_S8_A_list_of_selected_genes_involved_in_PI3K_signaling
Caption: (e.g., MYB gene). Among 85 key players involved in PI3K signaling (Figure 4 and **Table S8**)  A list of selected genes involved in PI3K signaling. (DOC)  Click here for additional data file

Paper: PMC4086889
